Paper: PMC11131034
Gene lists read by software from the paper's tables and supplementary files (Rummagene). Names were converted to human gene symbols, whatever the organism studied; row order is not kept.

Column: pwae006_suppl_supplementary_materials.pdf-3-Unnamed_1
Genes (19): C4A, RPS21, C2, C12orf57, RPS16, RPS19, C3, RPS5, RPS13, SUPT20H, RPS20, C6, PSMD1, C7, RPS18, RPS15, RPS17, C9, C5
